Paper: PMC9871215
Source: Rummagene, which extracts columns of genes from supplementary tables. Genes are given as human symbols even where the study used another organism, and not in the table's order.

Column: mmc1.docx-0-AAAS
Caption: Supplementary_files__spl_2_spl_
Genes (8): ABCB1 ASPM ATM ALMS1 APC AKT1 ALK AXIN1

Column: mmc1.docx-0-BRAF
Caption: Supplementary_files__spl_2_spl_
Genes (8): CDK5RAP2 CDKN2C CHEK2 CDH1 CHEK1 CPAMD8 CHGA CDKN2A

Column: mmc1.docx-0-CTNNB1
Caption: Supplementary_files__spl_2_spl_
Genes (8): EIF1AX EGFR DOCK9 CYP1B1 DICER1 DDX3X DISP2 EPCAM

Column: mmc1.docx-0-ERCC1
Caption: Supplementary_files__spl_2_spl_
Genes (8): FAM81B FAT4 GABRA2 ETV6 ERCC2 GNAS GSTP1 FBXW7

Column: mmc1.docx-0-HRAS
Caption: Supplementary_files__spl_2_spl_
Genes (8): KRTAP10-5 JAK2 KRAS LPA KDM6B MEN1 IDH1 MDC1

Column: mmc1.docx-0-MET
Caption: Supplementary_files__spl_2_spl_
Genes (8): METTL14 MSH6 NF2 MLH1 MSH2 MRPL50 MYH7 NF1

Column: mmc1.docx-0-NRAS
Caption: Supplementary_files__spl_2_spl_
Genes (8): NRG3 PTEN OVCH1 PPM1D PIK3CA NTRK1 PPARG OR52D1

Column: mmc1.docx-0-PTPN11
Caption: Supplementary_files__spl_2_spl_
Genes (8): SF3B1 RELN SEMA6A RAB42 RANBP17 SH3BP5 RB1 RET

Column: mmc1.docx-0-SLC15A2
Caption: Supplementary_files__spl_2_spl_
Genes (8): SPTBN5 TDG SMAD4 SLC26A3 TIRAP SMARCA4 TERT STK11

Column: mmc1.docx-0-TP53
Caption: Supplementary_files__spl_2_spl_
Genes (6): VHL TSHR ZNF292 XRCC1 ZNF878 ZAN
